Paper: PMC10147674
Gene lists read by software from the paper's tables and supplementary files (Rummagene). Names were converted to human gene symbols, whatever the organism studied; row order is not kept.

Column: 42003_2023_4829_MOESM2_ESM.docx-0-sgRNA
Caption: of repeats through cleavage from 27 to 3–11 (Fig. 1d, e and Supplementary Fig. **1a–e**)  Supplementary Information
Genes (18): ATXN3 HTT TBP ATXN7 KMT2D ATXN1 ZNF384 GAPDH CACNA1A ZNF395 PLEC ATN1 FOXJ2 ZNF853 FZD1 ABHD11 DCP1B SATB1

Column: 42003_2023_4829_MOESM4_ESM.xls-Sheet2-Unnamed_6
Caption: potential off-target sites for sgRNA targeting CAG repeat region in HTT gene. We obtained 2**1**  Supplementary Data 1
Genes (141): PDE5A CASK KRT76 ZC3H12B IGSF21 FOXJ2 ST6GALNAC3 CHM ARID1A SPDYE10 IGFBP2 IMPDH1 PLEC BCR NUCB1 PCDH11X CACNA2D4 SV2B REC114 USH2A SPTLC3 SNAPC4 STOX2 CALM1 SPTBN2 DEGS1 NMU EFCAB6 EPHB1 SOX11 CNTLN EGR1 ANKUB1 PPP6R3 TNRC6B BIN1 POMC GLB1L3 LRP1 AMOTL1 TMEM229A NAP1L3 PAPSS2 ADAMTS8 RPS6KA3 PRRC2A DCP1B CNPY3 HIPK3 N4BP2L1 NECTIN2 AFF3 ATXN3 BZW2 CEP83 BACH2 CDK13 KLHL32 RALA FRYL THSD7A LRP5 REPS2 GAS6 GDF10 SHROOM2 SATB1 PLAUR GHDC AGAP1 GPC5 MSH2 P3H3 GRAP BCAS3 COL5A1 ATN1 VCL NRXN2 NALF1 SH3KBP1 PCSK9 LRRC26 STRC PASD1 KLHL29 PTPRN2 VRTN RBAK-RBAKDN BICDL1 NCR2 SALL1 GLI4 SCT KMT2D ZNF395 WASF2 POU3F2 GCGR ZNF853 DCHS1 TMEM59L SASH1 TNRC18 P3H2 KAZN FZD1 FREM2 ASIC2 TAOK2 ATRN SEMA4B CELSR2 EFNA3 ATP8A1 SREBF2 LINGO4 ZZZ3 SRPX ASTN2 ZNF384 SORCS2 SEMA6D SDC3 EPHB3 IGFBPL1 GORASP2 PTPRJ CHRNA3 MMP17 ABCD4 STC1 PLBD1 LINC02210-CRHR1 ABHD1 ZFC3H1 GRAPL ADGRB1 PPEF1 SLC7A11 NKPD1

Column: 42003_2023_4829_MOESM6_ESM.docx-0-Gene_Symbol
Caption: the striata of dCas9-sgRNA-treated mice relative to that of Cas9 only-treated mice (Supplementary Data **3**)  Supplementary Data 3
Genes (145): ZFC3H1 FGD6 DISC1 HABP4 RCAN1 GAB3 PRRC2A VSTM4 KCNMA1 HDAC4 ATP11C CTSS ANKS3 THSD7B NF1 FCGBP SNAP91 AFF3 STC1 KIRREL3 COL25A1 MED12L TRIM16 CACNB2 SLC25A21 CCSER1 GAS1 CDC14A IQSEC2 BFSP2 CDH20 SLAIN1 BRDT ANKRD28 CHD3 RASGEF1A OBI1 TNRC18 SH3KBP1 KCNH3 ARRB1 GOLGA7B FBXW7 LEMD3 GRM5 DACH1 ASPH ZZEF1 FLT1 PTCH1 SOX11 BTBD8 ZIC2 STAU2 WDR27 RORA INCENP ATRX RBMS3 ANKRD24 KBTBD12 ALG13 TCF20 MEGF11 ZMAT4 NETO2 NOL4L VIL1 SFMBT1 ERC1 XPA FGFR2 TNRC6B BIRC6 HNRNPD CDKL5 OSBPL11 ECSCR SLC44A1 DOP1B MTHFD1L ALK USP24 IGFBP3 PCDH19 CHCHD6 TSHZ3 PDZRN4 CALN1 WDR45 ANKRD11 ZFHX3 MROH1 WDR45B EGR1 MYZAP ANGPT4 SETD1B WDR59 MARCHF11 DYSF ITPKB DUSP15 EXOC1 RUSC2 UNC5D MERTK MINK1 NR2F2 NNT PHF21A CABLES1 FNTB NALF1 KCNIP4 EFR3A POC1B SGPP2 LTBP1 ANKHD1 OLIG1 ETV6 SPAG16 UBE4B FKTN CLEC16A CDK13 STXBP5 KSR2 RAB11FIP2 ARSB KMT5A SSPN RBM11 ABCA3 GLS SRGAP1 ENDOG SNTB1 FNIP2 PPRC1 FAM53B NRXN3 PELI1 TIRAP
